Paper: PMC11530294
Source: Rummagene, which extracts columns of genes from supplementary tables. Genes are given as human symbols even where the study used another organism, and not in the table's order.

Column: supplementary_table_s3_bbae564.xlsx-Sheet_1-Unnamed_1
Genes (74): ABCE1, AHCY, AK2, APOL2, ASNS, ATF3, ATXN2L, CANX, CCT5, CCT8, CDC37, CDK2, CDK9, CNBP, COA6, CORO7, CPS1, DBI, DBN1, DDX1, EMD, FBL, FKBP4, FLNB, FLNC, GCA, GSTM3, HNRNPC, HNRNPU, HSPA1A, HSPD1, HTATSF1, IMMT, IMPDH2, JUN, KIFBP, LRPPRC, LSS, MAGED2, MAT2A, MCM6, MCM7, MOV10, NCBP2, NR2C2AP, NUDC, PABPC1, PABPC4, PARK7, PCDH20, POLR1C, PPA1, PPIF, PRDX1, PRDX2, PSMD3, SFN, SSB, STIP1, STRAP, SUCLG1, SYNCRIP, TARS1, TNPO1, TPT1, TRIM56, TUT1, UBE2S, UGDH, VDAC2, XPOT, YBX1, YWHAG, YWHAH

Column: supplementary_table_s7_bbae564.xlsx-Sheet_1-Unnamed_1
Genes (2147): AAAS, AACS, AARS1, AASDHPPT, ABCD3, ABCF2, ABI1, ABL2, ABLIM1, ACAA2, ACACA, ACADVL, ACAP2, ACAT1, ACAT2, ACBD3, ACIN1, ACLY, ACO1, ACO2, ACOT7, ACP1, ACSL3, ACSL4, ACSS2, ACTB, ACTC1, ACTL6A, ACTN1, ACTN3, ACTN4, ACTR1A, ACTR1B, ACTR2, ACTR3, ACTR5, ACTR6, ACTR8, ACY1, ACYP1, ACYP2, ADAR, ADH5, ADK, ADO, ADPRS, ADRM1, ADSL, ADSS1, ADSS2, AEBP2, AFDN, AFF4, AGAP3, AGL, AGRN, AHCTF1, AHCY, AHCYL1, AHNAK, AHNAK2, AIFM2, AIP, AK1, AK2, AKAP13, AKR1A1, AKR1B1, AKR1B15, AKR1C1, AKR1C3, AKR1C4, AKR7A2, AKT1, AKT1S1, AKT2, ALB, ALDH18A1, ALDH2, ALDH3A2, ALDH7A1, ALDH9A1, ALDOA, ALDOC, ALG1, ALG13, ALPG, ALPP, ALYREF, AMBRA1, AMOTL2, ANAPC1, ANAPC2, ANAPC4, ANAPC5, ANXA11, ANXA2, ANXA7, AP1B1, AP1G1, AP1M1, AP1S1, AP1S2, AP2A1, AP2A2, AP2B1, AP2M1, AP2S1, AP3B1, AP3D1, AP3M1, AP4E1, APEX1, APIP, APOBEC3B, APOBEC3C, APPL1, APTX, AQR, ARAF, ARAP1, ARF3, ARF4, ARF5, ARFGAP1, ARFGAP2, ARFGEF1, ARFGEF2, ARHGAP29, ARHGAP35, ARHGDIA, ARHGEF1, ARHGEF11, ARHGEF18, ARHGEF2, ARHGEF7, ARID1A, ARID1B, ARID2, ARIH1, ARNT, ARPC1A, ARPC1B, ARPC2, ARPC3, ARPC4, ARPC5L, ARRB1, ARSA, ASH2L, ASMTL, ASNS, ASPH, ASS1, ATF1, ATG101, ATG3, ATG4B, ATG7, ATIC, ATM, ATP1A1, ATP1B3, ATP2A2, ATP2B1, ATP5F1A, ATP6V0D1, ATP6V1A, ATP6V1B2, ATP6V1D, ATP6V1E1, ATP6V1G1, ATP6V1H, ATR, ATRIP, ATRX, ATXN10, ATXN2, ATXN2L, ATXN3, AURKA, AURKB, B2M, BABAM1, BABAM2, BACC1, BAG1, BAG2, BAG4, BAG6, BAIAP2, BAIAP2L1, BAZ1A, BAZ1B, BAZ2A, BCAP31, BCAR1, BCAS2, BCL7C, BCOR, BECN1, BICD2, BID, BIN1, BLM, BLVRA, BLVRB, BMP2K, BMS1, BPHL, BPNT1, BPTF, BRAP, BRCC3, BRD7, BRD8, BRD9, BSG, BST2, BTRC, BUB1B, BUB3, BUD31, C1D, CAB39, CACYBP, CAD, CALD1, CALM1, CALR, CAMK1, CAMK2D, CAMK2G, CANX, CAPN1, CAPN2, CAPNS1, CAPZA1, CAPZA2, CAPZB, CARD14, CARD16, CARM1, CARS1, CASC3, CASP1, CASP2, CASP3, CASP4, CASP7, CASP8, CASP9, CAST, CAT, CBL, CBR1, CBR3, CBX3, CBX4, CBX8, CCAR2, CCDC12, CCDC6, CCNA2, CCNB1, CCNB2, CCND3, CCNE1, CCNH, CCNT1, CCS, CCZ1, CD2AP, CD44, CD46, CDA, CDC16, CDC20, CDC23, CDC26, CDC27, CDC37, CDC40, CDC42, CDC45, CDC5L, CDC7, CDCA5, CDK1, CDK2, CDK2AP1, CDK4, CDK5, CDK6, CDK7, CDK9, CDKN1C, CDKN2A, CDKN2C, CDT1, CEBPA, CEBPB, CERS2, CETN2, CFL1, CFL2, CGAS, CHAC2, CHD3, CHD4, CHD8, CHEK1, CHEK2, CHERP, CHMP1B, CHMP2A, CHMP2B, CHMP3, CHMP4A, CHMP4B, CHMP5, CHMP6, CHMP7, CHRAC1, CHUK, CIRSR, CKAP4, CKB, CKS1B, CKS2, CLIP1, CLK1, CLP1, CLTA, CLTB, CLTC, CMAS, CMBL, CMPK1, CNDP2, CNOT1, CNOT10, CNOT2, CNOT3, CNOT4, CNOT9, COA6, COA7, COASY, COL6A1, COLGALT1, CPS1, CPSF1, CPSF2, CPSF3, CPSF4, CPSF6, CPSF7, CPT1A, CREB1, CREBBP, CRK, CRKL, CRNKL1, CRTC2, CRTC3, CS, CSE1L, CSK, CSNK1A1, CSNK1D, CSNK1E, CSNK2A1, CSNK2A2, CSNK2B, CSTF1, CSTF2, CSTF2T, CSTF3, CTBP1, CTBP2, CTH, CTNNA1, CTNNB1, CTNNBL1, CTNND1, CTPS1, CTTN, CUL1, CUL2, CUL3, CUL4A, CUL4B, CUL5, CUL7, CWC15, CXADR, CYCS, CYFIP1, CYP51A1, CYTH4, DAB2, DAB2IP, DAPK3, DARS1, DAXX, DAZAP1, DBI, DCAF1, DCAF7, DCK, DCP1A, DCPS, DCTN1, DCTN2, DCTN3, DCTN4, DCTN5, DCTN6, DCTPP1, DCXR, DDB1, DDB2, DDOST, DDX11, DDX19A, DDX19B, DDX23, DDX39B, DDX3X, DDX41, DDX42, DDX46, DDX5, DDX6, DFFA, DGKA, DHCR7, DHFR, DHX15, DHX16, DHX33, DHX36, DHX38, DHX8, DIAPH1, DIAPH3, DIS3, DKC1, DLG1, DMAP1, DMD, DNA2, DNAJA1, DNAJA2, DNAJB1, DNAJB11, DNAJB12, DNM1L, DNM2, DNMT1, DNMT3A, DNMT3B, DPF2, DPM1, DPM3, DPYSL2, DROSHA, DSG2, DSP, DTX3L, DTYMK, DUSP1, DUSP3, DUSP9, DUT, DVL2, DYNC1H1, DYNC1I2, DYNC1LI1, DYNC1LI2, DYNLL1, DYNLL2, DYNLRB1, DYNLT1, E2F1, EBP, ECH1, ECHS1, ECI1, ECI2, EDC3, EDC4, EEA1, EED, EEF1A1, EEF1A2, EEF1G, EEF2, EEF2K, EFL1, EFTUD2, EGFR, EGLN1, EHD1, EHD2, EHMT1, EHMT2, EIF2AK2, EIF2B1, EIF2B2, EIF2B3, EIF2B4, EIF2S1, EIF3E, EIF3H, EIF4A3, EIF4B, EIF4E, EIF4EBP1, EIF4EBP2, EIF4G1, EIF4G2, EIF4G3, EIF6, ELAVL1, ELK1, ELL, ELMO3, ELOB, ELOC, EMD, EMG1, EML4, ENAH, ENO1, ENO2, ENO3, ENOPH1, EP300, EP400, EPHA2, EPHX2, EPN1, EPN2, EPRS1, EPS15, EPS15L1, ERBIN, ERC1, ERCC1, ERCC2, ERCC3, ERCC4, ERCC5, ERCC6, ESCO2, ESD, ESPL1, ETF1, ETHE1, EWSR1, EXOC2, EXOC4, EXOC5, EXOC7, EXOSC1, EXOSC10, EXOSC2, EXOSC3, EXOSC4, EXOSC5, EXOSC6, EXOSC7, EXOSC8, EXOSC9, EZH2, EZR, FAAP100, FABP3, FABP5, FADD, FADS1, FANCA, FANCD2, FANCG, FANCI, FARSA, FARSB, FASN, FBL, FBRS, FBXO2, FBXO22, FBXO5, FBXO6, FCF1, FDFT1, FDPS, FEN1, FGB, FGF2, FGG, FH, FHL1, FHL2, FHOD1, FIP1L1, FIS1, FKBP4, FKBP5, FKBP8, FLAD1, FLNA, FLNB, FLOT1, FLOT2, FN1, FNBP1L, FOLR1, FOS, FOSL1, FOSL2, FOXK1, FOXK2, FPGS, FSCN1, FTH1, FTL, FUS, G3BP1, G6PD, GABARAP, GABARAPL1, GALE, GALK1, GALK2, GALM, GALNT1, GALNT2, GAMT, GANAB, GAPDH, GAR1, GARS1, GART, GATAD2A, GATAD2B, GBE1, GBF1, GBP1, GCC2, GCLC, GCLM, GDA, GET3, GFPT1, GFUS, GGCT, GIT1, GIT2, GLE1, GLO1, GLUL, GMDS, GMPPB, GMPS, GNAI1, GNAI2, GNAI3, GNAS, GNB1, GNB2, GNB4, GNE, GNG12, GNG5, GNL2, GNL3, GNL3L, GNPDA1, GNPNAT1, GORAB, GORASP2, GOSR1, GOSR2, GPI, GPS2, GPSM1, GPX4, GRB2, GRHPR, GSDME, GSK3A, GSK3B, GSN, GSPT1, GSR, GSS, GSTK1, GSTM1, GSTM3, GSTM4, GSTO1, GSTP1, GSTT1, GTF2B, GTF2E1, GTF2E2, GTF2F1, GTF2F2, GTF2H1, GTF2H2, GTF2H3, GTF2H4, GTF2I, GTPBP4, GYS1, H2AC13, H2AC21, H2AC8, H2AX, H2AZ1, H2BC11, H2BC5, H3-3A, H3C1, H4C9, HACD3, HADHA, HAGH, HAT1, HBS1L, HCFC1, HDAC1, HDAC2, HDAC3, HDAC4, HDAC5, HDAC6, HDAC7, HDAC8, HEATR1, HERC2, HERC4, HES1, HGS, HIP1, HK1, HK2, HKDC1, HLA-A, HLA-B, HLA-C, HMBS, HMGB1, HMGCS1, HMMR, HMOX2, HNRNPA1, HNRNPA2B1, HNRNPA3, HNRNPC, HNRNPK, HNRNPM, HNRNPU, HNRNPUL1, HOMER3, HOOK3, HOXA10, HOXA11, HPRT1, HSD17B10, HSD17B4, HSF1, HSP90AA1, HSP90AB1, HSP90B1, HSPA1A, HSPA2, HSPA4, HSPA4L, HSPA5, HSPA8, HSPA9, HSPB1, HSPBP1, HSPD1, HSPH1, HTT, HUS1, HUWE1, IARS1, IARS2, ID1, IDE, IDH1, IDH2, IDH3B, IDI1, IFI16, IFITM1, IGBP1, IGF2BP1, IGF2R, IKBKB, IKBKG, IL18, ILK, IMP3, IMP4, IMPA2, IMPDH2, ING3, INO80, INO80B, INPP1, INPP4A, INPPL1, INSR, IPO11, IPO4, IPO5, IPO7, IPO8, IPO9, IQGAP1, IQGAP2, IQGAP3, IRAK1, IRAK4, IRS2, ISG15, IST1, ISY1, ITCH, ITGA3, ITGA6, ITGB1, ITGB4, ITPA, ITPR1, ITPR2, ITPR3, JAK1, JMJD1C, JUN, JUNB, JUND, JUP, KARS1, KAT2A, KDM1A, KDM2A, KDM2B, KDM3A, KDM3B, KDM6A, KIDINS220, KIF11, KIF13A, KIF13B, KIF14, KIF15, KIF18B, KIF1B, KIF20A, KIF21A, KIF22, KIF23, KIF2A, KIF2C, KIF3A, KIF3B, KIF4A, KIF5B, KIF7, KIFC1, KIFC3, KLC1, KLC2, KLC4, KLF5, KLHL13, KMT2A, KMT2C, KMT2D, KNL1, KPNA1, KPNA2, KPNA3, KPNA4, KPNA6, KPNB1, KRT10, KRT13, KRT14, KRT16, KRT17, KRT18, KRT9, KYNU, LAMA5, LAMB1, LAMC1, LANCL1, LAP3, LARS1, LBR, LDB1, LDHA, LDHB, LDLRAP1, LIG1, LIG3, LIMD1, LIN37, LIN54, LIN9, LLGL1, LLGL2, LMAN1, LMAN2, LMNA, LMNB1, LMNB2, LMO7, LOC102724428, LPCAT1, LSM2, LSM4, LSM6, LSM7, LSM8, LSS, LTA4H, LYPLA1, MACROH2A1, MACROH2A2, MAD1L1, MAD2L1, MAGOH, MAGOHB, MAML1, MAN1B1, MAN2A1, MAOB, MAP1S, MAP2K1, MAP2K2, MAP2K3, MAP2K6, MAP2K7, MAP3K6, MAP3K7, MAP4K2, MAP4K3, MAP4K4, MAPK1, MAPK14, MAPK3, MAPK8, MAPK9, MAPKAPK2, MARCKS, MARCKSL1, MARS1, MAT2A, MAT2B, MATR3, MAU2, MBD2, MBD3, MBD4, MCM2, MCM3, MCM4, MCM5, MCM6, MCM7, MDH1, MDH2, MDN1, MEAF6, MECOM, MED1, MED12, MED13, MED14, MED16, MED17, MED24, MED27, MED30, MED4, MEF2A, MEF2D, MEN1, MGLL, MGST1, MGST3, MIB1, MID1, MIF, MLH1, MLKL, MLLT1, MLLT3, MLST8, MME, MNAT1, MOB1B, MOCOS, MORF4L1, MORF4L2, MPDZ, MPG, MPHOSPH10, MPHOSPH6, MPI, MPST, MRE11, MRGBP, MRI1, MRPS9, MSH2, MSH3, MSH6, MSI2, MSN, MTA1, MTA2, MTA3, MTAP, MTF2, MTHFD1, MTHFS, MTMR1, MTMR2, MTOR, MTR, MTREX, MTX1, MUC5AC, MUS81, MVB12A, MVK, MYD88, MYH10, MYH14, MYH9, MYL12A, MYL6, MYL6B, MYL9, MYLK, MYO15B, MYO18A, MYO18B, MYO1C, MYO1E, MYO1G, MYO5B, MYO5C, MYO6, NAE1, NAGK, NAMPT, NANP, NANS, NAPA, NAPRT, NARS1, NAT10, NBN, NCBP1, NCBP2, NCK1, NCKAP1, NCOA3, NCOR1, NCOR2, NDC1, NDC80, NELFA, NELFB, NELFCD, NELFE, NF1, NFKB1, NFKB2, NFKBIB, NFRKB, NFX1, NHERF1, NHP2, NIPBL, NIT2, NMD3, NME1, NME2, NME3, NME7, NMNAT1, NNMT, NNT, NOB1, NOL6, NOP10, NOP56, NOP58, NOS1AP, NPLOC4, NQO1, NR1H2, NR4A1, NR4A3, NRBF2, NSD2, NSD3, NSDHL, NSF, NSFL1C, NT5C2, NT5C3A, NTHL1, NTPCR, NUCLEOLIN, NUDT16L1, NUDT2, NUDT21, NUDT5, NUMB, NUMBL, NUP107, NUP133, NUP153, NUP155, NUP160, NUP188, NUP205, NUP210, NUP214, NUP35, NUP37, NUP42, NUP43, NUP50, NUP54, NUP58, NUP62, NUP85, NUP88, NUP93, NUP98, NVL, NXF1, NXT2, OAS3, OAT, OGA, OGT, OPLAH, OPTN, ORC1, ORC2, ORC3, ORC4, ORC5, ORC6, OTUD5, OXCT1, OXSR1, P4HA1, P4HB, PABPC1, PABPC4, PABPN1, PAFAH1B1, PAFAH1B2, PAFAH1B3, PAICS, PAK2, PAK4, PALS1, PAPOLA, PAPOLG, PAPSS1, PAPSS2, PARD6B, PARK7, PARN, PARP1, PARP2, PARVA, PARVB, PATL1, PBRM1, PBX1, PC, PCBD1, PCBP1, PCBP2, PCF11, PCGF1, PCGF6, PCK1, PCNA, PCYT1A, PCYT2, PDCD10, PDCD4, PDCD6IP, PDE3A, PDE8B, PDHA1, PDHB, PDIA3, PDIA4, PDIA6, PDS5A, PDS5B, PDXK, PDXP, PELO, PEX1, PEX19, PFAS, PFKFB2, PFKFB3, PFKL, PFKM, PFKP, PFN1, PFN2, PGAM1, PGD, PGK1, PGK2, PGLS, PGM1, PGM2, PGM3, PGP, PHAX, PHB2, PHC2, PHC3, PHF1, PHF10, PHF5A, PHF6, PHGDH, PI4KA, PIAS1, PIGS, PIK3C2A, PIK3C2B, PIK3C3, PIK3R2, PIK3R4, PIN1, PKM, PKN1, PKN2, PKP2, PLA2G4A, PLAA, PLAAT3, PLCB3, PLCD3, PLCG1, PLK1, PLOD1, PLOD3, PLRG1, PLXNB2, PML, PMM2, PMS2, PMVK, PNKP, PNN, PNP, PNPO, PODXL, POLA1, POLA2, POLB, POLD1, POLD2, POLD3, POLD4, POLE, POLE2, POLE3, POLE4, POLK, POLL, POLR1A, POLR1B, POLR1C, POLR1D, POLR1E, POLR1F, POLR1G, POLR1H, POLR2A, POLR2B, POLR2C, POLR2E, POLR2G, POLR2H, POLR2I, POLR2J, POLR2M, POLR3A, POLR3B, POLR3C, POLR3D, POLR3E, POLR3F, POM121, POP1, POP4, POP5, POU2F1, PPA1, PPA2, PPAT, PPIA, PPID, PPIE, PPIF, PPIH, PPIL1, PPIL2, PPIP5K2, PPM1A, PPM1B, PPM1D, PPP1CA, PPP1CB, PPP1CC, PPP1R12A, PPP1R12B, PPP1R12C, PPP1R13L, PPP2CA, PPP2CB, PPP2R1A, PPP2R1B, PPP2R2A, PPP2R2C, PPP2R2D, PPP2R5A, PPP2R5C, PPP2R5D, PPP3CA, PPP4C, PPP4R3A, PPP4R3B, PPP5C, PQBP1, PRCC, PRDX1, PRDX5, PRDX6, PRIM1, PRIM2, PRKAA1, PRKACA, PRKAG1, PRKAR1A, PRKAR2A, PRKCD, PRKCI, PRKCSH, PRKDC, PRMT1, PRPF18, PRPF19, PRPF3, PRPF31, PRPF38A, PRPF38B, PRPF4, PRPF40A, PRPF6, PRPF8, PRPS1, PRPS2, PRSS3, PSAT1, PSIP1, PSMA1, PSMA2, PSMA3, PSMA4, PSMA5, PSMA6, PSMA7, PSMB1, PSMB3, PSMB4, PSMB5, PSMB7, PSMC1, PSMC2, PSMC3, PSMC4, PSMC5, PSMC6, PSMD1, PSMD11, PSMD12, PSMD13, PSMD14, PSMD2, PSMD3, PSMD4, PSMD6, PSMD7, PSMD8, PSMD9, PSME1, PSME2, PSME3, PSME4, PSMF1, PTGES, PTGES3, PTGR1, PTGR2, PTK2, PTPA, PTPN1, PTPN11, PTPN2, PTPRF, PTTG1, PUF60, PUM1, PWP2, PXN, PYCARD, PYCR3, PYGL, PYM1, QARS1, RAB10, RAB11A, RAB11FIP1, RAB11FIP5, RAB13, RAB14, RAB1A, RAB1B, RAB2A, RAB35, RAB5A, RAB5B, RAB5C, RAB7A, RAB8A, RAB9A, RABEP1, RABGEF1, RAC1, RACK1, RAD1, RAD21, RAD23B, RAD50, RAD51, RAD54B, RAD9A, RAE1, RAF1, RALBP1, RAN, RANBP1, RANBP2, RANBP3, RANGAP1, RAP1A, RAP1B, RARS1, RASAL2, RBAK, RBBP4, RBBP5, RBBP7, RBM17, RBM22, RBM25, RBM28, RBM8A, RBMX, RBPJ, RBSN, RBX1, RCHY1, RCL1, RCOR1, RDH11, RDX, REL, RELA, RFC1, RFC2, RFC3, RFC4, RFC5, RFK, RFX5, RFXANK, RFXAP, RHEB, RHOA, RHOB, RHOG, RICTOR, RIF1, RILP, RIMKLB, RIN1, RING1, RIPK1, RMI2, RNASEH2A, RNASEH2B, RNASEH2C, RNF2, RNF31, RNF5, RNF7, RNGTT, RNMT, RNPS1, RO60, ROCK1, ROCK2, RP9, RPA1, RPA2, RPA3, RPL10, RPL10A, RPL11, RPL12, RPL13, RPL13A, RPL14, RPL15, RPL17, RPL18, RPL18A, RPL19, RPL21, RPL22, RPL23, RPL23A, RPL24, RPL26, RPL27, RPL27A, RPL28, RPL29, RPL3, RPL30, RPL31, RPL32, RPL34, RPL35, RPL35A, RPL36, RPL36A, RPL37A, RPL38, RPL4, RPL5, RPL6, RPL7, RPL7A, RPL8, RPL9, RPLP0, RPLP2, RPN1, RPN2, RPP25, RPP30, RPP38, RPP40, RPS10, RPS11, RPS12, RPS13, RPS14, RPS15, RPS15A, RPS16, RPS17, RPS18, RPS19, RPS2, RPS20, RPS21, RPS23, RPS24, RPS25, RPS26, RPS27, RPS27A, RPS27L, RPS28, RPS3, RPS3A, RPS4X, RPS5, RPS6, RPS6KA1, RPS6KA3, RPS6KA4, RPS6KB2, RPS7, RPS8, RPS9, RPSA, RPTOR, RRAS2, RRBP1, RRM1, RRM2, RRP7A, RSF1, RSL24D1, RTN4, RUFY1, RUNX3, RUVBL1, RUVBL2, RXRA, RXRB, RYBP, S100A10, SACM1L, SAE1, SAMHD1, SAP18, SAP30, SAR1A, SAR1B, SARS1, SART1, SBDS, SCD, SCIN, SCML2, SCP2, SCRIB, SDHA, SEC13, SEC22B, SEC23A, SEC23B, SEC24A, SEC24B, SEC24C, SEC24D, SEC31A, SEC61A1, SEC61B, SEH1L, SELENBP1, SEPHS1, SEPTIN11, SEPTIN2, SEPTIN6, SEPTIN7, SEPTIN8, SEPTIN9, SERPINB6, SETD1A, SETD2, SETD7, SETDB1, SETMAR, SETX, SF3A1, SF3A2, SF3A3, SF3B1, SF3B2, SF3B3, SF3B4, SF3B5, SF3B6, SFN, SGPL1, SGTA, SH3GL1, SH3GL2, SH3GLB1, SH3GLB2, SHARPIN, SHC1, SHMT1, SHMT2, SHOC2, SIN3A, SIPA1, SIPA1L3, SIRT1, SIRT5, SIRT6, SKIC2, SKIC3, SKIC8, SKP1, SKP2, SLC16A3, SLC25A5, SLC27A3, SLC3A2, SLC4A2, SLC7A5, SLK, SLU7, SMAD2, SMAD4, SMAP1, SMARCA1, SMARCA2, SMARCA4, SMARCA5, SMARCAD1, SMARCB1, SMARCC1, SMARCC2, SMARCD1, SMARCD2, SMARCD3, SMARCE1, SMC1A, SMC3, SMNDC1, SMPD4, SMS, SNAP23, SNAP29, SND1, SNF8, SNRNP200, SNRNP27, SNRNP40, SNRNP70, SNRPA, SNRPA1, SNRPB, SNRPB2, SNRPC, SNRPD1, SNRPD2, SNRPD3, SNRPE, SNRPF, SNTB2, SNU13, SNUPN, SNW1, SNX1, SNX12, SNX2, SNX3, SNX33, SNX5, SNX6, SNX9, SOD1, SORD, SP1, SP100, SPART, SPCS1, SPCS2, SPEN, SPG21, SPR, SPTAN1, SPTBN2, SQSTM1, SRC, SRCAP, SRGAP1, SRM, SRP14, SRP19, SRP68, SRP72, SRP9, SRPK1, SRPRA, SRPRB, SRRM1, SRSF1, SRSF10, SRSF2, SRSF3, SRSF4, SRSF5, SRSF6, SRSF7, SRSF8, SRSF9, SS18, SSB, SSBP1, SSH3, SSR1, SSR4, SSU72, SSX2IP, STAG1, STAG2, STAM, STAM2, STAMBP, STAT1, STAT2, STAT3, STAT5A, STAT5B, STAT6, STIM1, STIP1, STK4, STMN1, STT3A, STT3B, STUB1, STX10, STX4, STX5, STX7, STXBP1, SUCLG1, SUCLG2, SUFU, SUGT1, SULT1A3, SUMO1, SUMO2, SUMO3, SUPT20H, SUPT4H1, SUPT5H, SUV39H1, SUZ12, SYF2, SYMPK, SYNJ2, SYNPO, TAB1, TAB2, TAB3, TADA3, TAF10, TAF15, TAF4, TAF5, TAF5L, TAF6, TAF6L, TAF7, TAF8, TAF9, TAF9B, TALDO1, TAOK1, TAP1, TAPBP, TARDBP, TARS1, TBC1D15, TBK1, TBL1X, TBL1XR1, TBL3, TBPL1, TBX3, TCERG1, TCF3, TCOF1, TEAD1, TECR, TELO2, TENT4B, TEX10, TFAP4, TFPT, TFRC, TGIF1, TGM2, THOC1, THOC2, THOC3, THOC5, THOC6, THOC7, TJAP1, TJP1, TJP2, TJP3, TK1, TKFC, TKT, TLE1, TLE3, TLN1, TLN2, TMED10, TMEM64, TMSB4X, TNIP1, TNNC1, TNPO1, TNPO2, TNPO3, TOMM70, TOP2A, TOP2B, TOP3A, TOPBP1, TP53BP1, TP53BP2, TPI1, TPM1, TPM2, TPM3, TPM4, TPMT, TPR, TRA2A, TRA2B, TRADD, TRAF2, TRAF4, TRAP1, TRIM21, TRIM25, TRIM32, TRIP10, TRIP12, TRIP13, TRIP6, TRRAP, TSC1, TSC2, TSG101, TTF1, TTI1, TTK, TUBA1A, TUBA1C, TUBA4A, TUBAL3, TUBB, TUBB2A, TUBB3, TUBB4B, TUBB6, TUBG1, TXN, TXNDC5, TXNIP, TXNL4A, TXNRD1, TYMS, U2AF2, U2SURP, UAP1, UAP1L1, UBA1, UBA2, UBA3, UBA6, UBE2A, UBE2C, UBE2D2, UBE2E1, UBE2E3, UBE2H, UBE2I, UBE2K, UBE2L3, UBE2M, UBE2N, UBE2S, UBE2T, UBE2V1, UBE2V2, UBE2Z, UBE3A, UBE3C, UBE4A, UBE4B, UBQLN1, UBQLN2, UBQLN4, UBR4, UBR5, UBXN1, UBXN4, UBXN6, UCHL5, UCK2, UFD1, UGDH, UGGT1, UGT2B17, UIMC1, UMPS, UNG, UPF1, UPF3B, UPP1, UROD, UROS, USP1, USP15, USP39, USP7, USP8, UTP14A, UTP15, UTP18, UTP4, UTP6, UVRAG, VAC14, VAMP3, VAMP7, VAPB, VARS1, VASP, VAV2, VCL, VCP, VDAC1, VDAC2, VDAC3, VIM, VKORC1, VPS11, VPS16, VPS18, VPS25, VPS26A, VPS26B, VPS28, VPS29, VPS33A, VPS35, VPS36, VPS37A, VPS39, VPS45, VPS4A, VPS4B, VTA1, VTI1A, VTI1B, WAPL, WARS1, WASF2, WASHC2A, WASHC4, WASHC5, WBP11, WDR3, WDR33, WDR36, WDR41, WDR43, WDR45B, WDR48, WDR5, WDR75, WDR82, WEE1, WIPF2, WNK1, WWC1, XAB2, XIAP, XPA, XPC, XPO1, XPO4, XPO5, XPO6, XPO7, XPOT, XRCC1, XRN1, XRN2, YAF2, YAP1, YARS1, YBX3, YEATS4, YES1, YKT6, YOD1, YWHAB, YWHAE, YWHAG, YWHAH, YWHAQ, YWHAZ, YY1, ZBTB17, ZEB1, ZFHX3, ZFP36L2, ZFYVE16, ZMAT2, ZNF189, ZNF195, ZNF3, ZNF302, ZNF316, ZNF320, ZNF331, ZNF354A, ZNF385A, ZNF417, ZNF460, ZNF473, ZNF551, ZNF765, ZNF768, ZNF845, ZNF891, ZYX
